Paper: PMC11014487
Gene lists read by software from the paper's tables and supplementary files (Rummagene). Names were converted to human gene symbols, whatever the organism studied; row order is not kept.

Column: media-1.xlsx-Sheet1-Antibody
Genes (14): SLAMF1, IL7R, ITGA2B, FLT3, CD9, FCER1A, CD48, ATXN1, ITGB3, CD34, THY1, CD27, ITGA6, CSF1R
